Paper: PMC7017630 (part 8 of 13)
Source: Rummagene, which extracts columns of genes from supplementary tables. Genes are given as human symbols even where the study used another organism, and not in the table's order.

Column: 12915_2020_743_MOESM12_ESM.xlsx-Chicken_Lung3_ConvHP-gene
Caption: in quail, we examined pathway and GO term enrichment of DEGs (see Additional file **12**)  List of differentially expressed genes, FDR < 0.05 and fold change > 1.6 in infection study
Genes (65): ACTN2 ADAMTS1 APOLD1 AREG ATF3 BLOC1S6 BPIFB6 CA3 CCN2 CD36 CD69 CD83 CEBPD COLGALT2 CPQ CRHR2 CSRNP1 DCP2 DLL4 DUSP5 EEF1A2 EGR1 EGR3 FBN3 FOS FOSL2 FOXS1 FREM3 GABRA5 GM2A GRIN3A KLF4 KRT20 LYSMD3 MB MYH7B MYL3 NFASC NFKBIZ NPTX2 NR4A2 NR4A3 PDE4B PHLDA2 PLCXD2 RASD1 RFESD RRAD SCN9A SELE SIK1 SLC35F1 SLC4A1 SLC7A7 SMPX SOCS3 SPOCK3 TAGAP THBS1 TNFRSF8 TNNC1 TNNT3 TOPORS TSPO2 ZC3H12D

Column: 12915_2020_743_MOESM12_ESM.xlsx-Chicken_Lung3_ConvHP-quail_ortholog
Caption: in quail, we examined pathway and GO term enrichment of DEGs (see Additional file **12**)  List of differentially expressed genes, FDR < 0.05 and fold change > 1.6 in infection study
Genes (59): ACTN2 ADAMTS1 APOLD1 AREG ATF3 BLOC1S6 CCN2 CD36 CD83 CEBPD COLGALT2 CPQ CRHR2 CSRNP1 DCP2 DLL4 DUSP5 EEF1A2 EGR1 EGR3 FBN3 FOS FOSB FOSL2 FOXS1 GABRA5 GM2A GRIN3A JUNB KLF4 LYSMD3 MB MYH7B MYL3 NFASC NFKBIZ NPTX2 NR4A2 NR4A3 PDE4B PLCXD2 RASD1 RFESD RRAD SELE SIK1 SLC35F1 SLC4A1 SMPX SOCS3 SPOCK3 TAGAP THBS1 TNNC1 TNNT3 TOPORS TSPO2 ZC3H12D ZFP36

Column: 12915_2020_743_MOESM12_ESM.xlsx-Chicken_Lung3_ConvHP-duck_ortholog
Caption: in quail, we examined pathway and GO term enrichment of DEGs (see Additional file **12**)  List of differentially expressed genes, FDR < 0.05 and fold change > 1.6 in infection study
Genes (50): ACTN2 ADAMTS1 APOLD1 AREG ATF3 BLOC1S6 CA3 CCN2 CD36 CD83 CPQ CRHR2 CSRNP1 DCP2 DLL4 DUSP5 EEF1A2 EGR1 EGR3 FBN3 FOS FOSL2 GABRA5 GM2A GRIN3A KRT20 LYSMD3 MB MYH7B MYL3 NFASC NFKBIZ NPTX2 NR4A2 NR4A3 PDE4B PHLDA2 PLCXD2 RASD1 RFESD RRAD SLC35F1 SMPX SOCS3 TAGAP THBS1 TNFRSF8 TNNC1 TNNT3 ZC3H12D

Column: 12915_2020_743_MOESM12_ESM.xlsx-Chicken_Lung3_LPvHP-q_value
Caption: in quail, we examined pathway and GO term enrichment of DEGs (see Additional file **12**)  List of differentially expressed genes, FDR < 0.05 and fold change > 1.6 in infection study
Genes (94): ZNF385D ZNF395 ZNF407 ZNF410 ZNF414 ZNF423 ZNF438 ZNF451 ZNF469 ZNF488 ZNF502 ZNF503 ZNF507 ZNF511 ZNF512 ZNF512B ZNF513 ZNF516 ZNF517 ZNF518A ZNF518B ZNF521 ZNF532 ZNF536 ZNF541 ZNF555 ZNF568 ZNF592 ZNF593 ZNF598 ZNF606 ZNF608 ZNF609 ZNF618 ZNF622 ZNF628 ZNF638 ZNF639 ZNF644 ZNF652 ZNF653 ZNF662 ZNF687 ZNF703 ZNF704 ZNF706 ZNF71 ZNF710 ZNF711 ZNF740 ZNF750 ZNF76 ZNF770 ZNF800 ZNF804A ZNF804B ZNF821 ZNF827 ZNF830 ZNF831 ZNF839 ZNF853 ZNFX1 ZNHIT3 ZNHIT6 ZNRF1 ZNRF2 ZNRF3 ZNRF4 ZP1 ZP2 ZP3 ZP4 ZPBP ZPBP2 ZPLD1 ZPR1 ZRANB1 ZRANB2 ZRANB3 ZRSR2 ZSWIM1 ZSWIM3 ZSWIM5 ZSWIM6 ZSWIM7 ZSWIM8 ZUP1 ZW10 ZWILCH ZXDC ZYG11B ZYX ZZZ3

Column: 12915_2020_743_MOESM12_ESM.xlsx-Chicken_Lung3_LPvHP-quail_ortholog
Caption: in quail, we examined pathway and GO term enrichment of DEGs (see Additional file **12**)  List of differentially expressed genes, FDR < 0.05 and fold change > 1.6 in infection study
Genes (17): ADAMTS1 AGR2 ALB APOLD1 ATF3 EGR3 FOSB FOSL2 GGT7 INCENP LECT2 NR4A2 NR4A3 RASD1 SLC4A1 SPP2 UBE2R2

Column: 12915_2020_743_MOESM12_ESM.xlsx-Chicken_Lung3_LPvHP-duck_ortholog
Caption: in quail, we examined pathway and GO term enrichment of DEGs (see Additional file **12**)  List of differentially expressed genes, FDR < 0.05 and fold change > 1.6 in infection study
Genes (15): ADAMTS1 AGR2 ALB APOLD1 ATF3 EGR3 FOSL2 GGT7 INCENP ITGA2B NR4A2 NR4A3 RASD1 SMAD2 SPP2

Column: 12915_2020_743_MOESM12_ESM.xlsx-Duck_Ileum_1_ConvLP-chicken_ortholog
Caption: in quail, we examined pathway and GO term enrichment of DEGs (see Additional file **12**)  List of differentially expressed genes, FDR < 0.05 and fold change > 1.6 in infection study
Genes (56): ACKR2 ANK1 AQP4 B3GNT7 C1R C1S CASP7 CCL19 CMPK2 CMTR1 CMTR2 CNP DHX58 DRAM1 EIF2AK2 FBH1 GBP7 GCH1 GPRC5A HELZ2 IFI35 IFI6 IFIH1 IFIT5 IRF7 JCHAIN LY6E MELK MITD1 MMP7 MOV10 MX1 OASL OGFR OLFM4 P2RX7 PARP12 PARP9 PTGDS RNF213 RSAD2 SAMD9L SAMHD1 SOCS1 STAT1 STC2 SZT2 TLDC2 TNFSF10 TRAFD1 TRANK1 TRIM13 TSPAN19 USP18 VCAM1 ZC3HAV1

Column: 12915_2020_743_MOESM12_ESM.xlsx-Duck_Ileum_1_ConvLP-quail_ortholog
Caption: in quail, we examined pathway and GO term enrichment of DEGs (see Additional file **12**)  List of differentially expressed genes, FDR < 0.05 and fold change > 1.6 in infection study
Genes (45): ACKR2 ANK1 AQP4 B3GNT7 C1R C1S CASP7 CCL19 CMPK2 CMTR1 CMTR2 CNP DHX58 DMBT1 DRAM1 EIF2AK2 FBH1 GCH1 HELZ2 IFIH1 IRF7 IRS2 JCHAIN MITD1 MOV10 MUC5AC OGFR OLFM4 P2RX7 PARP9 RNF213 RSAD2 SAMHD1 SOCS1 STAT1 STC2 SZT2 TLDC2 TNFSF10 TRAFD1 TRANK1 TRIM13 TSPAN19 USP18 VCAM1

Column: 12915_2020_743_MOESM12_ESM.xlsx-Duck_Ileum_1_ConvHP-gene
Caption: in quail, we examined pathway and GO term enrichment of DEGs (see Additional file **12**)  List of differentially expressed genes, FDR < 0.05 and fold change > 1.6 in infection study
Genes (278): AADAC ABCC2 ABCG8 ABHD6 ABTB3 ACKR2 ACOT12 ACSS1 ADA ADA2 ADAP2 ADAR AFF2 AGMAT AKR7A2 ALDH3B1 AMN ANK1 ANKH ANO5 APCDD1 AQP8 ARHGAP15 ARHGAP18 ARHGAP45 ARRDC1 ATG10 ATP10A ATP5F1E ATP6V0A4 ATP8A1 B3GNT7 B4GALNT4 B4GALT1 BCAP29 BCL2L15 BIRC2 BLK BPI C1QA C1QB C1QC C1R C1S CALHM6 CAMKK2 CAMKV CARD11 CARS1 CCKAR CCL19 CD247 CD274 CD36 CD3E CD96 CDR2 CERS1 CETP CGAS CHPT1 CLCA4 CLDN2 CLIC6 CLSTN3 CMPK2 CMTR1 CMTR2 CNNM2 CNP COL6A6 CPNE7 CPQ CPT2 CREBRF CRISPLD2 CRYL1 CTSL CTSS CYFIP2 DCXR DDC DDX60 DECR2 DENND5B DHX58 DIO2 DNAJB9 DNAJC7 DNASE2B DNMT3B DRAM1 DUOX2 DUOXA2 EEF2K EFR3B EHHADH EIF2AK2 ETNK2 FAM149A FAP FBH1 FBXO32 FBXO40 FGF19 FKBP5 G0S2 GATA5 GCH1 GCNT3 GDPD4 GJA1 GLOD5 GOT1 GPR15 GPX8 GREM1 GSDMA GSDME HACD4 HELB HELZ2 HIPK2 HPGDS IFI35 IFIH1 IGF2BP3 IGFBP1 IKZF3 INSL5 IRF1 IRF7 KCNF1 KCNRG KDM4A KRT80 KYNU LAPTM4B LIPA LIPG LNPEP LPGAT1 LRRC8D LSP1 LUM LY86 LYST MALRD1 MAMDC4 MARCO MCF2L MELK MGP MGST1 MITD1 MME MMP7 MOGAT2 MOV10 MRPL30 MTTP NELL2 NHS NIPSNAP1 NLRC3 NPNT NPTX2 NR0B2 NRK NUGGC OCIAD2 OGFR OPTN OTUD4 P2RX7 PARP9 PGAP2 PHF11 PLA2G2E PLAC8 PLBD1 PLGRKT PLIN1 PM20D1 PML PNPLA2 PNRC1 POLR3G PPARGC1A PPP1R3D PRELID3A PROKR2 PROS1 PTCH2 PTGER2 PTGR1 PTGS2 PTH1R PTPN7 PXK RAB21 RANBP2 RARRES1 RASGEF1B RASL11A RBP2 RETSAT RIGI RNF208 RNF213 RPA1 RPL19 RPLP0 RSAD2 RUBCN SAMHD1 SCARB1 SCARB2 SELP SHISA5 SLBP SLC22A3 SLC25A15 SLC25A27 SLC25A29 SLC26A3 SLC2A2 SLC2A5 SLC2A9 SLC51B SLC6A14 SLC9A1 SLC9A2 SLF2 SLIT1 SLITRK6 SMPDL3B SNX3 SOCS1 SOD1 SORD ST8SIA6 STAT1 STBD1 STK32A STX17 SYCP3 SZT2 TAP1 TAP2 TCF7 TCIRG1 TDRD6 TLDC2 TMEM106A TMEM140 TMEM150C TMEM238 TMEM71 TMEM9 TNFSF10 TNFSF15 TNFSF4 TRAFD1 TRANK1 TRIM13 TRIM25 TRIM46 TSPAN19 TTC38 UNC93A UNC93B1 USP18 USP25 VCAM1 XDH ZBTB16 ZCCHC2

Column: 12915_2020_743_MOESM12_ESM.xlsx-Duck_Ileum_1_ConvHP-chicken_ortholog
Caption: in quail, we examined pathway and GO term enrichment of DEGs (see Additional file **12**)  List of differentially expressed genes, FDR < 0.05 and fold change > 1.6 in infection study
Genes (295): AADACL2 ABCA8 ABCA9 ABCC2 ABCG8 ABHD6 ABTB3 ACKR2 ACOT12 ACSS1 ADA ADA2 ADAP2 ADAR AFF2 AGMAT AKR7A2 AMN ANK1 ANKH ANO5 APCDD1 APOA1 AQP8 ARHGAP15 ARHGAP18 ARHGAP45 ARRDC1 ATP10A ATP5F1E ATP6V0A4 ATP8A1 B3GNT7 B4GALNT4 B4GALT1 BAAT BCAP29 BCL2L15 BIRC2 BLK BTF3 C1QA C1QB C1QC C1R C1S CALHM6 CAMKK2 CARD11 CARS1 CCKAR CCL19 CD101 CD247 CD274 CD36 CD3D CD3E CDR2 CERS1 CETP CGAS CHPT1 CLDN2 CLIC6 CLSTN3 CMPK2 CMTR1 CMTR2 CNNM2 CNP COL6A6 CPQ CPT2 CREBRF CRISPLD2 CRYL1 CTSS CTSV CYFIP2 CYP2D6 CYP46A1 CYP4V2 DCXR DDC DDX60 DECR2 DENND5B DEPP1 DHX58 DIO2 DNAJB9 DNAJC7 DNASE2B DNMT3B DRAM1 DUOX2 EEF2K EFR3B EHHADH EIF2AK2 ETNK2 F11 FAAH FABP1 FABP4 FAM149A FAP FBH1 FBXO32 FBXO40 FGF19 FKBP5 FOXG1 G0S2 GATA5 GBP7 GCH1 GCNT3 GDPD4 GJA1 GLOD5 GOT1 GPR15 GPX8 GREM1 GSDMA GSDME HACD4 HELB HELZ2 HPGDS IFI35 IFI6 IFIH1 IFIT5 IGF2BP3 IGFBP1 IKZF3 INSL5 IRF1 IRF7 KCNF1 KCNRG KDM4A KRT19 KRT80 KYNU LAPTM4B LCN15 LIPA LIPG LNPEP LPGAT1 LRRC8D LSP1 LUM LY6E LY86 LYST MAMDC4 MAOA MARCO MCF2L MCRIP2 MELK MGP MGST1 MITD1 MME MMP7 MOGAT2 MOV10 MTARC2 MTTP MX1 NELL2 NHS NLRC3 NPNT NPTX2 NPY4R NR0B2 NRK OASL OGFR OPTN OTUD4 P2RX7 PARP12 PARP14 PARP9 PGAP2 PHF11 PHPT1 PLA2G5 PLBD1 PLIN1 PM20D1 PNPLA2 PNRC1 POLR3G PON2 PPARGC1A PPP1R3D PRELID3A PROKR2 PROS1 PTCH2 PTGER2 PTGR1 PTGS2 PTH1R PTPN7 PXK RAB21 RANBP2 RARRES1 RASGEF1B RASL11A RBP2 RETSAT RNF208 RNF213 RPA1 RPL19 RSAD2 RUBCN SAMD9L SAMHD1 SCARB1 SCARB2 SELP SEMA7A SHISA5 SLBP SLC19A3 SLC22A3 SLC25A15 SLC25A29 SLC25A30 SLC26A3 SLC27A2 SLC2A2 SLC2A5 SLC2A9 SLC51B SLC6A14 SLC7A7 SLC9A2 SLF2 SLIT1 SLITRK6 SMPDL3B SNX3 SOCS1 SOD1 SORD ST8SIA6 STAT1 STBD1 STK32A STX17 SYCP3 SZT2 TAP1 TAP2 TARP TCF7 TDRD6 TENT5A TLDC2 TMEM140 TMEM150C TMEM273 TMEM71 TMEM9 TNFSF10 TNFSF15 TNFSF4 TOR1B TRAFD1 TRANK1 TRIM13 TRIM25 TSPAN19 TTLL2 UNC93B1 USP18 USP25 VCAM1 XDH ZBTB16 ZC3HAV1 ZCCHC2

Column: 12915_2020_743_MOESM12_ESM.xlsx-Duck_Ileum_1_ConvHP-quail_ortholog
Caption: in quail, we examined pathway and GO term enrichment of DEGs (see Additional file **12**)  List of differentially expressed genes, FDR < 0.05 and fold change > 1.6 in infection study
Genes (257): AADAC ABCC2 ABCG8 ABHD6 ABTB3 ACKR2 ACOT12 ACSS1 ADA ADA2 ADAP2 ADAR AFF2 AGMAT AKR7A2 AMN ANK1 ANKH ANO5 APCDD1 APOA1 AQP8 ARHGAP15 ARHGAP18 ARHGAP45 ARRDC1 ATG10 ATP10A ATP5F1E ATP6V0A4 ATP8A1 B3GNT7 B4GALNT4 B4GALT1 BCAP29 BCL2L15 BIRC2 BLK BTF3 C1QA C1QB C1QC C1R C1S CALHM6 CAMKK2 CARD11 CARS1 CCKAR CCL19 CD247 CD36 CD3E CDR2 CERS1 CETP CFH CGAS CHPT1 CLDN2 CLIC6 CLSTN3 CMPK2 CMTR1 CMTR2 CNNM2 CNP COL6A6 CPQ CPT2 CREBRF CRISPLD2 CRYL1 CTSL CTSS CYFIP2 DCXR DDC DDX60 DECR2 DENND5B DHX58 DIO2 DMBT1 DNAJB9 DNAJC7 DNASE2B DNMT3B DRAM1 DUOX2 DUOXA2 EEF2K EFR3B EHHADH EIF2AK2 ETNK2 FABP1 FAP FBH1 FBXO32 FBXO40 FGF19 FKBP5 G0S2 GATA5 GCH1 GCNT3 GDPD4 GJA1 GLOD5 GOT1 GPR15 GPX8 GREM1 GSDMA GSDME HACD4 HELB HELZ2 HPGDS IFIH1 IGF2BP3 IGFBP1 IKZF3 IRF1 IRF7 KCNF1 KCNRG KDM4A KRT80 KYNU LAPTM4B LIPA LIPG LNPEP LPGAT1 LRRC8D LSP1 LUM LY86 LYST MALRD1 MAMDC4 MARCO MCF2L MCRIP2 MGP MGST1 MITD1 MME MOGAT2 MOV10 MRPL30 MTTP NELL2 NHS NLRC3 NPNT NPTX2 NR0B2 NRK OGFR OPTN OTUD4 P2RX7 PARP14 PARP9 PGAP2 PHF11 PLBD1 PLIN1 PM20D1 PNPLA2 PNRC1 POLR3G PPARGC1A PPP1R3D PRELID3A PROKR1 PROS1 PTCH2 PTGER2 PTGR1 PTGS2 PTH1R PTPN7 PXK RAB21 RASGEF1B RASL11A RBP2 RETSAT RNF208 RNF213 RPA1 RPL19 RSAD2 RUBCN SAMHD1 SCARB1 SCARB2 SEMA7A SHISA5 SLBP SLC22A3 SLC25A15 SLC25A29 SLC25A30 SLC26A3 SLC2A2 SLC2A5 SLC2A9 SLC51B SLC6A14 SLF2 SLIT1 SLITRK6 SMPDL3B SNX3 SOCS1 SOD1 SORD ST8SIA6 STAT1 STBD1 STK32A STX17 SYCP3 SZT2 TAP1 TAP2 TCF7 TDRD6 TENT5A TLDC2 TMEM140 TMEM150C TMEM71 TMEM9 TNFSF10 TNFSF15 TNFSF4 TOR1B TRAFD1 TRANK1 TRIM13 TRIM25 TSPAN19 TTC38 UNC93A UNC93B1 USP18 USP25 VCAM1 XDH ZBTB16 ZCCHC2

Column: 12915_2020_743_MOESM12_ESM.xlsx-Duck_Ileum_1_LPvHP-gene
Caption: in quail, we examined pathway and GO term enrichment of DEGs (see Additional file **12**)  List of differentially expressed genes, FDR < 0.05 and fold change > 1.6 in infection study
Genes (204): ABCB5 ABCC2 ABCG5 ABCG8 ABHD6 ACOT12 ACSS1 ADA ADAM8 AGMAT AHCY AKR1D1 AKR7A2 AMN ANKH ANO5 APCDD1 ATP5F1E ATP6V0A4 ATP8A1 ATP8B1 B3GNT7 BMF BPI C1QA C1QC C1R C1S CAB39L CACNB4 CAPN5 CAPN9 CCK CCKAR CD36 CD7 CDKN1A CDR2 CLCA4 CLDN2 CLIC6 CMPK2 CMTR2 CNNM2 COL24A1 CPNE7 CPT2 CPZ CRACR2A CREBRF CRYL1 CTSL DACT2 DCXR DDR2 DDX60 DECR1 DECR2 DENND5B DHX58 DIO2 DNAJB9 DNASE1L3 DNASE2B DPT DRAM1 DUOX2 ECHS1 EHHADH EIF2AK2 ENTPD1 EPHX4 ETNK2 FAM149A FAP FBH1 FBXO32 FDX1 FGF19 FH FKBP5 GCG GDPD1 GIMD1 GLOD5 GNPDA1 GOT1 HELB HOXA11 HPGDS IFI35 IFIH1 IL4I1 INSL5 IRF7 IRS2 ISLR KRT80 KYNU LAMC2 LRRC8D LUM LY86 MAF MALRD1 MAMDC4 MARCO MBOAT2 MGP MGST1 MLXIPL MME MOGAT2 MOV10 MYH10 MYLIP MYRF NCKAP5 NDRG1 NELL2 NOXRED1 NR0B2 NR1H4 NRIP3 NT5C1A OCIAD2 OGFR OLFM4 OTOP2 P2RX7 PAQR5 PARP9 PCBD1 PDE9A PGAP2 PIF1 PIGM PLA2G2E PLAC8 PLBD1 PLGRKT PLIN1 PML PNPLA2 PPARG PPARGC1A PRKG2 PROKR2 PTCH2 PTGR1 RARRES1 RBP2 REEP6 RIGI RSAD2 SAMHD1 SCARB1 SERHL2 SHISA2 SLC25A10 SLC25A15 SLC25A27 SLC25A29 SLC25A5 SLC2A5 SLC35B4 SLC51B SLC6A14 SLC6A20 SLC9A2 SLIT1 SLITRK6 SMPDL3B SORD SQSTM1 SRD5A2 ST3GAL1 ST8SIA6 STAT1 STC2 TACR1 TAP2 TLDC2 TMEM106A TMEM140 TMEM238 TMEM86A TMEM9 TNFRSF11B TP53I3 TPMT TRANK1 TRIM46 TUBAL3 TXNIP UBASH3B UNC93A UNC93B1 USP18 USP25 VDR WNT2B YPEL1 ZBTB16

Column: 12915_2020_743_MOESM12_ESM.xlsx-Duck_Ileum_1_LPvHP-chicken_ortholog
Caption: in quail, we examined pathway and GO term enrichment of DEGs (see Additional file **12**)  List of differentially expressed genes, FDR < 0.05 and fold change > 1.6 in infection study
Genes (210): ABCA8 ABCC2 ABCG5 ABCG8 ABHD6 ACOT12 ACSS1 ADA ADAM8 ADH1C AGMAT AHCY AKR1D1 AKR7A2 AMN ANKH ANO5 APCDD1 APOA1 ATP5F1E ATP6V0A4 ATP8A1 ATP8B1 B3GNT7 BAAT BMF C1QA C1QC C1R C1S CAB39L CACNB4 CAPN5 CAPN9 CCK CCKAR CD36 CDKN1A CDR2 CLDN2 CLIC6 CMPK2 CMTR2 CNNM2 COL24A1 CPT2 CPZ CREBRF CRYL1 CTSV CYP2D6 CYP2R1 DACT2 DCXR DDR2 DDX60 DECR1 DECR2 DENND5B DEPP1 DHX58 DIO2 DNAJB9 DNASE1L3 DNASE2B DPT DRAM1 DUOX2 ECHS1 EHHADH EIF2AK2 ENTPD1 EPHX4 ETNK2 FABP4 FAM149A FAP FBH1 FBXO32 FDX1 FGF19 FH FKBP5 GCG GDPD1 GIMD1 GLOD5 GNPDA1 GOT1 GPRC5A HELB HOXA11 HPGDS IFI35 IFI6 IFIH1 IFIT5 IL4I1 INSL5 IRF7 ISLR KRT19 KRT80 KYNU LAMC2 LCN15 LRRC8D LUM LY6E LY86 MAF MAMDC4 MARCO MBOAT2 MGP MGST1 MLXIPL MME MOGAT2 MOV10 MTARC2 MX1 MYH10 MYLIP NCKAP5 NDRG1 NELL2 NOXRED1 NR0B2 NR1H4 NRIP3 NT5C1A OASL OGFR OLFM4 OTOP2 P2RX7 PAQR5 PARP9 PCBD1 PDE9A PGAP2 PHPT1 PIF1 PIGM PLA2G5 PLBD1 PLIN1 PNPLA2 PON2 PPARG PPARGC1A PRKG2 PROKR2 PTCH2 PTGDS PTGR1 RARRES1 RBP2 REEP6 RSAD2 SAMHD1 SCARB1 SERHL2 SHISA2 SLC25A15 SLC25A29 SLC25A5 SLC27A2 SLC2A5 SLC35B4 SLC36A1 SLC51B SLC6A14 SLC6A20 SLC9A2 SLIT1 SLITRK6 SMPDL3B SORD SQSTM1 SRD5A2 ST3GAL1 ST8SIA6 STAT1 STC2 TACR1 TAP2 TLDC2 TM6SF2 TMEM140 TMEM86A TMEM9 TNFRSF11B TOR1B TP53I3 TPMT TRANK1 TTLL2 TUBAL3 TXNIP UBASH3B UNC93B1 USP18 USP25 VDR WNT2B YPEL1 ZBTB16 ZC3HAV1

Column: 12915_2020_743_MOESM12_ESM.xlsx-Duck_Ileum_1_LPvHP-quail_ortholog
Caption: in quail, we examined pathway and GO term enrichment of DEGs (see Additional file **12**)  List of differentially expressed genes, FDR < 0.05 and fold change > 1.6 in infection study
Genes (188): ABCB5 ABCC2 ABCG5 ABCG8 ABHD14B ABHD6 ACOT12 ACSS1 ADA ADAM8 AGMAT AHCY AKR1D1 AKR7A2 AMN ANKH ANO5 APCDD1 APOA1 ATP5F1E ATP6V0A4 ATP8A1 ATP8B1 B3GNT7 BMF C1QA C1QC C1R C1S CAB39L CACNB4 CAPN5 CAPN9 CCK CCKAR CD36 CD7 CDKN1A CDR2 CFH CLDN2 CLIC6 CMPK2 CMTR2 CNNM2 COL24A1 CPT2 CPZ CREBRF CRYL1 CTSL DACT2 DCXR DDR2 DDX60 DECR1 DECR2 DENND5B DHX58 DIO2 DMBT1 DNAJB9 DNASE1L3 DNASE2B DPT DRAM1 DUOX2 ECHS1 EHHADH EIF2AK2 ENTPD1 EPHX4 ETNK2 FAP FBH1 FBXO32 FDX1 FGF19 FH FKBP5 GCG GDPD1 GIMD1 GLOD5 GNPDA1 GOT1 HELB HOXA11 HPGDS IFIH1 IL4I1 IRF7 IRS2 KRT80 KYNU LAMC2 LRRC8D LUM LY86 MALRD1 MAMDC4 MARCO MBOAT2 MGP MGST1 MLXIPL MME MOGAT2 MOV10 MYH10 MYLIP MYRF NCKAP5 NDRG1 NELL2 NOXRED1 NR0B2 NR1H4 NRIP3 NT5C1A OGFR OLFM4 OTOP2 P2RX7 PAQR5 PARP9 PCBD1 PDE9A PGAP2 PIF1 PIGM PLBD1 PLIN1 PNPLA2 PPARG PPARGC1A PRKG2 PROKR1 PTCH2 PTGR1 RBP2 REEP6 RSAD2 SAMHD1 SCARB1 SERHL2 SHISA2 SLC25A10 SLC25A15 SLC25A29 SLC25A5 SLC2A5 SLC35B4 SLC51B SLC6A14 SLC6A20 SLIT1 SLITRK6 SMPDL3B SORD SQSTM1 SRD5A2 ST3GAL1 ST8SIA6 STAT1 STC2 TACR1 TAP2 TLDC2 TM6SF2 TMEM140 TMEM86A TMEM9 TNFRSF11B TOR1B TP53I3 TPMT TRANK1 TXNIP UBASH3B UNC93A UNC93B1 USP18 USP25 VDR WNT2B YPEL1 ZBTB16

Column: 12915_2020_743_MOESM12_ESM.xlsx-Duck_Ileum_3_ConvLP-gene
Caption: in quail, we examined pathway and GO term enrichment of DEGs (see Additional file **12**)  List of differentially expressed genes, FDR < 0.05 and fold change > 1.6 in infection study
Genes (115): ABCG8 ABHD6 ACSS1 ADAM8 ADGRG6 AKR1D1 ALDH1A1 ALDOB ANO5 APOBEC1 AREG ARRDC1 ARRDC2 ATP6V0A4 B3GNT7 BCL2L15 BPI C1QB C1R C1S CCK CCL19 CD36 CDYL2 CHST11 CLCA4 CMPK2 CMTR1 CMTR2 COL28A1 CPZ CRYL1 CSF3R CTSS DDX60 DEPTOR DHX58 DPEP1 DUOX2 DUOXA2 DYNAP EIF2AK2 EMP1 ENPP7 FBLN5 FBXO32 FGF19 G0S2 GCNT3 GSDME HELZ2 HNF4A HOXD11 HSPA2 IFI35 IFRD1 IRF1 IRF7 LAG3 LAMC2 LAPTM4B MAL MATK MBOAT2 ME1 MITD1 MME MOV10 NOX4 OCIAD2 OGFR OLFM4 PARP9 PDCD1LG2 PITPNM2 PKP1 PKP3 PLA2G2E PLAC8 PLBD1 PLEKHS1 PLIN1 PMP22 PPARG PTCHD3 PTER RASL12 RBP2 RIGI RNF213 ROS1 RSAD2 SAMHD1 SERINC2 SLC13A1 SLC51B SLC6A14 SLC6A20 SLC9A1 SLIT1 SQLE STAT1 STC2 STK25 TAP1 TDRD7 TMEM140 TNFRSF18 TNFSF10 TRANK1 TRIM25 TTC3 USP18 VCAM1 ZNFX1

Column: 12915_2020_743_MOESM12_ESM.xlsx-Duck_Ileum_3_ConvLP-chicken_ortholog
Caption: in quail, we examined pathway and GO term enrichment of DEGs (see Additional file **12**)  List of differentially expressed genes, FDR < 0.05 and fold change > 1.6 in infection study
Genes (122): ABCA9 ABCG8 ABHD6 ACSS1 ADAM8 ADGRG6 ADH1C AKR1D1 ALDOB ANO5 AREG ARRDC1 ARRDC2 ATOH8 ATP6V0A4 B3GNT7 BCL2L15 C1QB C1R C1S CCK CCL19 CD36 CDYL2 CHST11 CMPK2 CMTR1 CMTR2 COL28A1 CPZ CRYL1 CSF3R CTSS CYP46A1 DDX60 DEPP1 DEPTOR DHX58 DUOX2 EIF2AK2 EMP1 ENPP7 FABP4 FBLN5 FBXO32 FGF19 FOXG1 G0S2 GBP7 GCNT3 GPRC5A GSDME HELZ2 HNF4A HOXD11 HSPA2 IFI6 IFIT5 IFRD1 IRF1 IRF7 LAG3 LAMC2 LAPTM4B LCN15 LY6E MAL MATK MBOAT2 ME1 MITD1 MME MOV10 MX1 NOX4 OASL OGFR OLFM4 PARP12 PARP9 PDCD1LG2 PITPNM2 PKP1 PKP3 PLA2G5 PLBD1 PLEKHS1 PLIN1 PMP22 PPARG PTER RASL12 RBP2 RNF213 ROS1 RSAD2 SAMD9L SAMHD1 SERINC2 SI SLC13A1 SLC51B SLC6A14 SLC6A20 SLIT1 SQLE STAT1 STC2 STK25 TAP1 TDRD7 TENT5A TMEM140 TNFSF10 TRANK1 TRIM25 TTC3 USP18 VCAM1 ZC3HAV1 ZNFX1 ZP3

Column: 12915_2020_743_MOESM12_ESM.xlsx-Duck_Ileum_3_ConvLP-quail_ortholog
Caption: in quail, we examined pathway and GO term enrichment of DEGs (see Additional file **12**)  List of differentially expressed genes, FDR < 0.05 and fold change > 1.6 in infection study
Genes (105): ABCG8 ABHD6 ACSS1 ADAM8 ADGRG6 AKR1D1 ALDOB ANO5 AREG ARRDC1 ARRDC2 ATOH8 ATP6V0A4 B3GNT7 BCL2L15 C1QB C1R C1S CCK CCL19 CD36 CDYL2 CFH CHST11 CMPK2 CMTR1 CMTR2 COL28A1 CPZ CRYL1 CSF3R CTSS DDX60 DEPTOR DHX58 DMBT1 DUOX2 DUOXA2 EIF2AK2 EMP1 ENPP7 FBLN5 FBXO32 FGF19 G0S2 GCNT3 GSDME HELZ2 HNF4A HOXD11 HSPA2 IFRD1 IRF1 IRF7 LAG3 LAMC2 LAPTM4B MAL MATK MBOAT2 ME1 MITD1 MME MOV10 NOX4 OGFR OLFM4 PARP9 PITPNM2 PKP1 PKP3 PLBD1 PLEKHS1 PLIN1 PMP22 PPARG PTER RASL12 RBP2 RNF213 ROS1 RSAD2 SAMHD1 SERINC2 SI SLC13A1 SLC51B SLC6A14 SLC6A20 SLIT1 SQLE STAT1 STC2 STK25 TAP1 TDRD7 TENT5A TMEM140 TNFSF10 TRANK1 TRIM25 TTC3 USP18 VCAM1 ZNFX1

Column: 12915_2020_743_MOESM12_ESM.xlsx-Duck_Ileum_3_ConvHP-gene
Caption: in quail, we examined pathway and GO term enrichment of DEGs (see Additional file **12**)  List of differentially expressed genes, FDR < 0.05 and fold change > 1.6 in infection study
Genes (1041): A1CF AACS AADAC ABCA1 ABCA3 ABCB10 ABCC5 ABHD10 ABHD6 ACACA ACACB ACAD11 ACAT1 ACAT2 ACER2 ACMSD ACOT12 ACOT13 ACSBG2 ACSF2 ACSL1 ACSS1 ACTA2 ACVR1B ADA ADAM19 ADAMTS1 ADAMTS12 ADAMTS17 ADAMTS7 ADAR ADD2 ADGRG6 ADIPOQ ADM ADSS2 AFAP1 AFAP1L1 AGPS AGTPBP1 AHCY AHI1 AIFM3 AK3 AKR1D1 AKR7A2 ALDH1A1 ALDH1A2 ALDH1A3 ALDOB AMN ANGPTL4 ANK1 ANKH ANKRD10 ANKRD44 ANLN ANO3 ANO5 ANO6 ANP32B ANXA1 ANXA6 ANXA8L1 AP3B2 APBB1IP APCDD1L APELA APOBEC1 APOD APOLD1 APOOL AQP3 AQP8 ARAP1 AREG ARHGAP15 ARHGAP19 ARHGAP20 ARHGAP25 ARHGAP45 ARHGDIB ARHGEF11 ARID5B ARL4A ARL9 ARRDC1 ARRDC2 ASAH2 ASAP3 ASPM ASPN ATF3 ATG13 ATG14 ATOX1 ATP10B ATP2B1 ATP5F1E ATP5MC1 ATP5MC3 ATP5MK ATP6V0A4 ATP8A1 ATXN3 AURKA B3GALT5 B3GNT2 B3GNT7 B3GNT9 B4GALT1 B4GALT5 BAG3 BAIAP2 BAIAP2L1 BAMBI BCHE BCL2L15 BCL6 BCO1 BGLAP BHLHE40 BIRC2 BLTP2 BLTP3A BMF BMP6 BMP7 BPI BRIP1 BSDC1 BUB1 BUB1B C1QTNF12 C1QTNF2 C1QTNF4 C1QTNF6 C1QTNF7 C1R C1S CAB39L CACNB4 CALB1 CAPN1 CAPN5 CAPN6 CARS1 CASP1 CAT CCDC152 CCDC3 CCDC80 CCKAR CCNA2 CCNF CCR4 CCR6 CCR7 CD2 CD247 CD34 CD4 CD74 CD83 CDC123 CDCA8 CDH11 CDH6 CDK1 CDK14 CDKN1A CDO1 CDR2 CELF5 CENPF CENPU CERK CFL2 CGN CHDH CHGA CHKA CHN2 CHRDL2 CHST11 CHST14 CIDEA CIITA CILP CKAP4 CKB CLCA4 CLDN10 CLDN3 CLEC3B CLIC6 CLIP1 CLPTM1 CLRN3 CLTRN CMKLR2 CMPK2 CMTM7 CMTR1 CMTR2 CNDP2 CNNM2 CNTNAP2 COL12A1 COL18A1 COL1A2 COL28A1 COL3A1 COL4A1 COL4A2 COL5A1 COL5A2 COL6A1 COL6A2 COL6A3 COL8A1 COLEC12 COMT COTL1 COXFA4 CPAMD8 CPED1 CPNE3 CPNE7 CPPED1 CPQ CPT2 CPXM2 CPZ CRACDL CREB3L3 CREBL2 CREBRF CREG1 CREM CRISPLD2 CRLF3 CRTAM CRY1 CRY2 CRYL1 CSF3R CSRNP1 CSRP1 CST7 CTDSPL CTH CTNND1 CTSB CTSD CTSK CTSL CTSS CXCL12 CXCL14 CXCR4 CXCR5 CYCS CYFIP2 CYGB CYSTM1 DAP DBI DBT DCK DCN DCXR DDC DDT DDX60 DENND2D DEPTOR DGAT2 DHCR24 DHX58 DIO2 DKK2 DKK3 DLL4 DNAJA4 DNASE2B DNMBP DNMT3B DOCK10 DOCK11 DOCK2 DOCK8 DPT DPYD DRAM1 DSEL DSP DTYMK DUOX2 DUSP1 DUSP16 DYNAP DYNC1I1 DYNLL2 E2F7 ECE1 ECHDC2 EDEM1 EDN2 EGFLAM EGFR EGR1 EHHADH EIF2AK2 ELL ELN ELOVL1 EMC2 EMP1 ENDOD1 ENGASE ENPP6 ENPP7 EPB41L4A EPHA1 EPHA2 EPHA3 EPHX4 EPS8 EPS8L2 EREG ESM1 ESRP2 ETNK1 ETNK2 ETS1 ETS2 EXOC3L4 F10 F5 FABP3 FABP6 FADS1 FAF2 FAM13A FAM180B FAM221A FAM78A FAP FAT4 FBH1 FBLN1 FBLN5 FBN1 FBXL20 FBXO30 FBXO32 FBXO34 FDFT1 FDPS FEZ1 FFAR4 FGF19 FHIP1A FIBIN FILIP1 FKBP10 FKBP5 FLT3 FLVCR1 FN1 FNDC1 FNIP1 FNIP2 FOSL2 FOXM1 FOXO3 FRK FRMD4B FRZB FSTL1 FUT4 FYN G6PC1 GABRR1 GADD45B GALNT8 GAREM1 GART GASK1B GBE1 GCAT GCH1 GCNT3 GDF10 GDPD1 GDPD5 GEM GFRA1 GGT5 GINM1 GIPC2 GLIS1 GLP1R GNPDA1 GOLPH3L GOT1 GP1BA GPA33 GPR132 GPR146 GPR15 GPR161 GPRIN3 GPX4 GRAP GRAP2 GREB1L GRK3 GSDME GSN GSTT2B GUCY2C GYPC HAS2 HBP1 HDLBP HEBP1 HELZ2 HIPK3 HIVEP3 HMGCS1 HMGN2 HMOX1 HNF4A HOPX HSPA2 HSPH1 HTRA1 HTRA3 HYAL1 HYAL2 ICOSLG IDH3A IFI35 IFIH1 IFNGR1 IFRD1 IFT56 IGF2BP2 IGF2R IGFBP1 IGFBP7 IGSF10 IGSF3 IHH IKZF1 IL16 IL17RA IMPA1 INCENP IQGAP2 IRF4 IRF7 IRS1 IRS2 IRS4 ISG20L2 ISM1 ISX ITGA9 ITGB6 ITIH5 ITK ITM2C ITPR2 JADE2 JCHAIN JUN JUP KANK1 KAT2A KCNJ15 KCNK5 KCNMA1 KCNMB2 KIAA1143 KIAA1549 KIF11 KIF14 KIF15 KLF10 KLF2 KLF3 KLHL24 KPNA2 KRT80 KYNU LACTB2 LAMA1 LAMA4 LAMB1 LAMB3 LAMC2 LAPTM4B LBH LCP1 LEF1 LGALS1 LIMD2 LIMK2 LINGO1 LIPG LMAN2L LMNB1 LMO7 LONRF1 LOXL2 LPIN1 LPIN2 LRP12 LRRC32 LRRC8D LRRFIP1 LSP1 LTA4H LTBP1 LUM LY86 MAF MAL MAL2 MALRD1 MAMDC4 MANSC1 MAP2K7 MAP3K13 MAP3K8 MAPK13 MARCKSL1 MARCO MATK MB MBOAT2 MC5R MCF2L MCL1 MCOLN1 MDH1 ME1 MERTK MFAP5 MFSD8 MGAT4D MGP MGST1 MIB2 MINDY1 MIPEP MISP MITD1 MITF MLLT3 MLXIPL MME MOB1B MOV10 MPND MRAP2 MRC1 MRC2 MRPS15 MSMO1 MSRB3 MST1R MTMR8 MUC13 MUSTN1 MVP MXRA5 MYH10 MYH11 MYL9 MYLIP MYLK MYZAP NAAA NCALD NCEH1 NCKAP5 NCMAP NDC80 NDRG1 NDRG4 NDUFA12 NDUFS6 NELL2 NENF NFE2L1 NFIL3 NFKB2 NFKBIA NFKBIZ NIBAN2 NID1 NID2 NIPSNAP2 NKX2-5 NLRC3 NOS1AP NOX4 NOXO1 NR1D2 NR1H4 NR4A2 NR4A3 NRBP2 NRG4 NRK NRP2 NSDHL NT5C1A NUCKS1 NUDT14 NUF2 NUFIP2 NUGGC NUSAP1 OCIAD2 OCLN OGN OIP5 OIT3 OLFM4 OSBPL1A OTUD1 OTUD4 OTUD7A OXCT1 P2RY1 P4HA3 PAICS PAQR5 PARM1 PARVA PARVG PCDH1 PCDH18 PCMTD1 PCOLCE2 PCP4 PCSK9 PDCL3 PDE4B PDE9A PDK4 PDLIM7 PELI2 PEPD PER3 PERP PFKP PGM5 PHF14 PHLDA2 PHYHD1 PI16 PIK3R5 PIM3 PITPNM2 PITX3 PIWIL2 PKIB PKP3 PLA2G15 PLA2G2E PLA2R1 PLAC8 PLCB2 PLCD1 PLCXD1 PLD4 PLEC PLEKHH1 PLEKHN1 PLEKHS1 PLGRKT PLIN1 PLIN2 PLK1 PLS1 PLVAP PLXNC1 PM20D1 PMAIP1 PML PMP22 PNLIP PNPLA2 PNRC1 PODN POF1B POLE3 PPARD PPARG PPARGC1A PPP1R14D PPP2R2A PRDX6 PRELID3A PRELP PREX1 PRICKLE1 PRKCQ PRKG2 PROC PROKR2 PROSER2 PRR11 PSEN1 PTGR1 PTGR2 PTH1R PTP4A1 PTPN7 PTPRC PTPRJ PTS PTTG1 RAB11FIP1 RAB20 RAB43 RAC2 RACGAP1 RANBP2 RANBP9 RAPGEFL1 RASA2 RASD1 RASD2 RASGEF1B RASL11A RASL11B RASL12 RASSF2 RB1CC1 RBFA RBP2 RCN1 RECK REEP6 REPS2 RERE RETREG1 RETSAT RFC2 RFC3 RFTN1 RGS10 RGS2 RGS9 RHOB RHOBTB1 RHOBTB2 RHOF RHPN2 RIGI RILP RIMS1 RIPK4 RIPOR2 RNF19B RNF213 RNF223 RNF224 RNF6 ROBO2 ROS1 RPL39 RRM1 RRM2 RSAD2 RUBCN RUMY1 RUNX3 RYR2 S1PR4 SAA2 SACK1B SACK1G SACS SAMHD1 SANBR SAT1 SBNO2 SCARB1 SCD SCG2 SCIN SCP2 SCUBE1 SCUBE2 SDC4 SDCBP2 SDHC SEMA3D SEMA3F SEMA4B SERINC2 SERPINE2 SERPINF1 SESN1 SESN3 SFRP1 SFRP2 SGCG SH3GL2 SH3KBP1 SH3TC2 SHC1 SHCBP1 SHISA2 SHMT2 SIDT2 SIVA1 SIX4 SKA1 SKA3 SKAP1 SLC15A1 SLC16A1 SLC16A6 SLC17A9 SLC20A1 SLC22A23 SLC25A15 SLC25A20 SLC25A22 SLC25A3 SLC25A33 SLC25A4 SLC25A43 SLC25A47 SLC25A5 SLC25A6 SLC26A11 SLC26A3 SLC26A5 SLC2A2 SLC2A5 SLC2A9 SLC30A10 SLC34A2 SLC35C1 SLC35F2 SLC38A2 SLC40A1 SLC41A3 SLC51B SLC5A8 SLC5A9 SLC60A2 SLC6A14 SLC6A20 SLC7A5 SLC9A2 SLC9A3 SLCO3A1 SLCO5A1 SLIT1 SLIT2 SLIT3 SLITRK6 SMC2 SMC4 SMCO4 SMIM14 SNAI2 SNAP47 SNAP91 SNRPF SOCS3 SOD1 SOD3 SORBS3 SORD SOSTDC1 SOX7 SPARC SPATS2 SPIDR SPINT1 SPRY1 SPSB3 SQLE SQSTM1 SRD5A2 ST14 ST3GAL1 ST6GALNAC1 STAMBPL1 STAT1 STAT3 STBD1 STC2 STEAP3 STMN1 STMN2 STXBP1 SULF1 SUN1 SUPT3H SUPT5H SUSD2 SVEP1 SYNE3 SYNGR3 SYNM SYNPO2 TADA1 TADA2A TAP1 TAP2 TAX1BP1 TBC1D22A TBC1D9 TC2N TCF7 TEN1 TF TFPI2 TGIF1 THBS3 THEMIS TIMM21 TINAG TJAP1 TJP3 TK1 TLDC2 TLR2 TLR5 TMED3 TMEFF1 TMEM106C TMEM117 TMEM125 TMEM139 TMEM14C TMEM154 TMEM184B TMEM42 TMEM43 TMEM47 TMEM65 TMEM71 TMPRSS2 TMTC4 TNFRSF10B TNFRSF21 TNFRSF6B TNFSF10 TNFSF13B TNFSF15 TNFSF4 TNXB TOB1 TOM1L1 TOP2A TP53I11 TP53I3 TPH1 TPK1 TPM1 TPX2 TRAF3 TRANK1 TRHDE TRIM25 TRMT9B TSC22D3 TSPAN1 TSPAN8 TTC17 TTC3 TTK TUBAL3 TUFT1 TXK TXNDC5 TXNIP TXNRD1 TYMS UAP1 UBASH3A UBASH3B UBB UBE2J1 UCN3 UGDH UGGT2 UHRF1 UNC93B1 UPP1 URM1 USP18 USP44 USP53 UST VASH1 VCAM1 VIM VLDLR VPS37B VSTM4 VWA1 VWA8 WASF3 WDFY4 WDR24 WDR86 WFDC1 WNT2B WNT8B WSCD1 WWC1 WWC2 XDH XRCC6 YBX1 YPEL1 ZBTB16 ZC3H12A ZC3H12D ZCCHC14 ZCCHC2 ZDHHC2 ZFAND2A ZFAND6 ZNF513 ZNF608
